Gene lists read by software from the paper's tables and supplementary files (Rummagene). Names were converted to human gene symbols, whatever the organism studied; row order is not kept.

Genes (6): C5, PLEKHM1, C6, C2, C3, C9
Column: ijerph-16-01888.nxml--Criterion_Layer
Caption: The total ranking weight of the calculation scheme layer is shown in **Table 5**  Calculation of weight coefficients of the D layerC1C2C3C4C5C6C7C8C9Total weight of D layer

Genes (7): C2, C9, C7, C4A, C6, C3, C5
Column: ijerph-16-01888.nxml--Factors
Caption: The total ranking weight of the calculation scheme layer is shown in **Table 5**  Calculation of weight coefficients of the D layerC1C2C3C4C5C6C7C8C9Total weight of D layer

Paper: PMC6603678
